Source: Rummagene, which extracts columns of genes from supplementary tables. Genes are given as human symbols even where the study used another organism, and not in the table's order.

Genes (5): CXCR2, CCR9, CXCR5, CXCL12, CCR3
Column: v1.xml-Table_3-Gene

Paper: PMC13505304
